Source: Rummagene, which extracts columns of genes from supplementary tables. Genes are given as human symbols even where the study used another organism, and not in the table's order.

Genes (65): CCDC47, LIN54, GNE, NR6A1, DBI, UVRAG, FAM91A1, KDELR3, PTGES2, EXOSC5, MARCHF5, TMEM201, LMNB2, GINM1, UBE2G2, VPS50, ASXL1, FAM151B, DNAAF10, PCGF1, KLF7, CRNKL1, HUNK, SRSF6, C2orf76, ARMC1, CYB561D1, ALAS1, UTRN, BCKDHA, TSPYL2, LYRM2, LINGO2, RNF181, TRIM37, AHI1, PSMD3, RASA3, TP53BP2, CREBZF, ZNF3, CCNB1, DDX42, DERL2, RBMXL1, MIB1, CMSS1, KDM8, SNTA1, RNF8, PTPRM, DCBLD2, GMFB, KLHL22, MIS12, NR3C1, EXO5, PNO1, SLC25A6, PFKP, CHIC1, AGA, PPP1R15B, ATP1A3, TRPS1
Column: 41556_2025_1669_MOESM4_ESM.xlsx-Fig_2h-Unnamed_6

Genes (72): LAMP2, DSE, WBP4, CENPT, SLC71A1, MRPS25, HMGXB3, CAAP1, TPH1, CLP1, CCDC59, PGM3, KLHL7, COPB2, RASSF8, TFEC, ATP5F1B, METTL6, YES1, CLIP4, SETD3, IL6, NUP35, RCBTB2, SAXO6, GALNT15, SP8, APLN, DCP2, ZFHX4, EIF2AK2, WBP1L, RAPGEF3, SGCE, HNRNPR, PRDM4, YOD1, EMB, ZNF496, REL, CENPE, NUDT6, LYPLAL1, METTL18, TEK, COX18, RASSF3, FAM13A, RNASET2, PAK1, GOPC, SENP1, POMT2, FAM209B, SECISBP2L, WNK3, SYS1, NABP2, LAMC1, ZNF615, ARMC10, RPS29, TXNIP, STT3A, CP, PHF2, AREG, RMC1, DCPS, CEP55, TAF2, ZSCAN5A
Column: 41556_2025_1669_MOESM4_ESM.xlsx-Fig_2h-Unnamed_12

Genes (37): ARHGAP11A, UBE2G1, KLF7, AGA, ARHGAP11B, SPOCK1, PIK3CA, MARCHF5, ERCC1, METTL8, VSTM2B, PHF21B, IST1, CRNKL1, FAM151B, NFIB, TMEM201, C1orf198, GMFB, ARIH1, UPK3B, ALAS1, CREBZF, UTRN, C14orf93, CDK12, UNC93B1, RNF8, DAB2, KDM2B, ANP32A, GNPTAB, PTPRM, SENP5, ERO1A, PTPRA, KDELR3
Column: 41556_2025_1669_MOESM4_ESM.xlsx-Fig_5c-Unnamed_1

Genes (33): AGA, MTMR1, PIK3CA, CCNB1, GNE, GNPTAB, NFIB, MARCHF5, GINM1, SPOCK1, CREBZF, CLTA, PEX1, MBOAT1, AHCYL1, KLF7, GMFB, TP53BP2, UTRN, C14orf93, RSRP1, PFKP, P2RX5, SENP5, CRNKL1, VSTM2B, DAB2, ERO1A, ABCC9, IST1, PHF21B, CHIC1, RNF8
Column: 41556_2025_1669_MOESM4_ESM.xlsx-Fig_5c-Unnamed_4

Genes (115): ATG13, PDZD8, ZNF563, LRP6, ZKSCAN8, SLC43A2, SNX2, FOS, SPTY2D1, ZMYM2, NOTCH2, OR4N4, BCL11B, WDR70, CNOT6L, UBE2S, GLRB, TOP1, IL17B, TET2, RXFP3, GLI2, TSPAN2, RARS1, TLCD1, EPB41L4B, HEG1, TAX1BP1, SMYD3, SERINC3, CACHD1, CDK6, ARID1B, ZNF292, PDE5A, BRF2, TBC1D12, CRIM1, PARS2, HIPK3, TAC4, MESP1, JADE2, PPP2R5E, NEK7, KATNAL1, RBM4B, ANXA13, GJA10, RPP25, STAC2, ENOSF1, ANKRD36, TUFM, PLTP, TRIM33, ORC4, AQP7, CTSW, ZNF491, RBL2, SCCPDH, CDC42EP5, ZNF484, NETO1, L3MBTL1, ELAPOR2, MBP, PLEKHM3, ZSWIM5, FNBP1, PTGES, BBX, ADAMTS12, PDPK1, ANKRD36C, MVB12B, GAB2, USP44, POTEG, C12orf76, NEURL2, RNF146, DTX3L, MYO1B, SPATA25, CCDC74A, RAB22A, POTEF, EYA1, NXN, KANSL1, BMP7, ASB15, CSNK2A2, KIF3A, TOP2B, BRAT1, HUNK, PPFIBP1, SEC13, LEO1, PAPSS1, KDM6A, ARID1A, PHIP, ARHGAP21, MED13L, TBC1D9, NOL9, ELAVL2, FBXO25, KIF1B, ARID2, BNC2
Column: 41556_2025_1669_MOESM4_ESM.xlsx-Fig_5c-Unnamed_8

Genes (128): ABCC1, PKN2, RAB2A, GNB1, DNASE1L3, DNAL1, TMEM184C, PPM1G, TFPI, BACE1, CASK, PIK3R3, PDZD8, LIG3, MTOR, MAP3K7CL, SCT, USP13, ANGPTL2, GRB2, EPHA2, PDPR, BLMH, ARID1A, MYBPC3, EZR, GPAT2, TRABD, NPEPPS, KIF1B, CYP26B1, CHD7, IKBKB, L3MBTL3, RMND5A, CHD6, DNAJC18, PROCR, SDC1, SEMA7A, SERPINA11, TOP1, STAC2, UCK2, HIGD1B, EMP2, SIN3A, ABHD12B, PYDC1, TMEM151A, AK4, BAP1, RAP1B, WDR70, TOP2B, USP24, KCNC4, PPP2R5E, C20orf144, ARIH2, IL13RA1, ITSN2, LRCH1, KAT6A, KAT5, RPRD2, MYO1B, KDM6A, KLHL40, LRIG3, RASSF9, ABHD3, RNF217, KANSL1, ARHGAP29, GABRD, PAPSS1, ZNF652, MED13L, ITGAX, ZNF484, ARID1B, HUNK, CTSS, INPPL1, WWC1, ARHGEF19, NOS1, SLC24A5, TNK2, ANKRD36C, BNIP3, FGF23, ARHGAP17, WASF3, EPRS1, CDK11A, ANAPC16, RYK, CPLANE2, BCL11B, MSH6, TAX1BP1, OSCP1, ANKRD36, SOCS2, NTNG2, TSPAN2, ARID2, JADE2, PHF6, WAPL, TET2, CLIP2, ZNF563, KIDINS220, CNOT6L, CRHR2, PPTC7, RBPJL, CYRIA, QKI, SERPINA1, CACNB4, FGF12, CDK17, CASTOR2, HIF1A
Column: 41556_2025_1669_MOESM4_ESM.xlsx-Fig_5c-Unnamed_11

Paper: PMC12173947
